Paper: PMC3080878
Source: Rummagene, which extracts columns of genes from supplementary tables. Genes are given as human symbols even where the study used another organism, and not in the table's order.

Column: pone.0018826.s002.xls-all_controls_filtered-Human_Gene
Caption: which potentially represent transposon integrations that were clonally expanded during tumor growth (Table 5, **Dataset S2**)  Tabs are provided for all T2/OncZ integration sites remaining in control samples and tumor samples after filtering the lists to remove sites that fall below two standard deviations above the mean. (XLS)  Click here for additional data file
Genes (404): ABCD4, ABI2, ABLIM3, ABTB3, ACTN2, ADA, ADAT3, ADO, AHCY, ALKBH6, ALX4, ANKRD10, ANTXR2, AOC2, APOB, ARID3A, ARL4D, ARL6IP5, ASB15, ASIC4, ASTN1, ATG4A, ATP23, B3GALT2, B3GAT1, B3GNT5, BAG5, BAIAP2, BCAS3, BCKDK, BLK, BLOC1S2, BMPER, BRD3, BRINP3, BTBD7, BTF3L4, C19orf67, C1QTNF3, C1orf115, C8orf34, CACNG1, CAD, CADM1, CADM2, CALM1, CAMK2G, CAMSAP1, CAPNS1, CBFB, CCBE1, CCDC28A, CCDC80, CCDC87, CD2AP, CDC34, CDC42EP2, CDC50A, CDK9, CEMIP2, CENPA, CENPP, CEP112, CERKL, CHAC2, CHSY3, CIB2, CITED2, CLYBL, CNOT4, CNOT8, COL11A2, COL21A1, COLEC11, COMMD7, CPB1, CPEB1, CRB1, CRHBP, CRIPTO, CRLF2, CRP, CS, CSDE1, CTCF, CYP26C1, CYP2E1, CYP2U1, CYTH1, DAPP1, DDI2, DHX15, DHX36, DLG1, DLG3, DLST, DMRT2, DNAAF1, DNAJC15, DOCK1, DPYD, EBF3, ECE1, EFNA2, EFNA3, EFNB3, EIF3E, EIF3H, EIF4G2, EPHA7, ERBB4, ERICH3, ERLIN2, ETV1, EVA1B, EXOC8, F2RL1, FAM50A, FANCG, FARSB, FBP1, FBXW11, FCER1G, FDPS, FGF14, FHAD1, FKBP9, FLT1, FMO5, FMR1, FOSL2, FOXN3, FPGS, FUT9, FXYD6, FZD9, GABBR2, GALC, GBX2, GFPT2, GGNBP2, GHR, GIMAP4, GIT2, GJA5, GLIPR2, GNG2, GNRH2, GNRHR, GPAT2, GPHN, GPR132, GPR4, GPR55, GRID2, GSK3B, GSKIP, HEATR5A, HELLS, HEMK1, HK2, HLA-DRB1, HMX3, HS6ST1, HYAL4, IGF1R, IKZF5, IL13RA2, IMPA1, INO80B, INO80C, INO80E, INPP4A, INPP5A, INSYN1, JAZF1, KCNC1, KCNIP3, KCNMA1, KCNQ3, KCTD8, KDM2B, KDM4B, KDM4C, KIAA0232, KLC1, KLF7, KLHL13, KLHL41, LARS2, LETM1, LHX1, LHX8, LIG4, LIM2, LINGO2, LIX1L, MACROD2, MAF, MANEAL, MAP2K5, MAPK4, MBD3, MBNL1, MBNL2, MC5R, MECR, MFN2, MFSD11, MFSD2A, MIMS2, MMD, MORF4L1, MRC1, MRPL17, MTPN, MUL1, MYH4, MYH7, MYL11, NADK, NCEH1, NCK2, NDE1, NDRG1, NDUFA2, NDUFA3, NECAB2, NKAIN4, NKX2-3, NLGN1, NLGN3, NOP16, NR2F2, NR5A1, NRAS, NRBP1, NRXN2, NSG2, NUDC, NUP35, NXPH1, OLA1, OLIG3, OTUD3, OTUD5, OTUD7B, PACSIN3, PAFAH1B1, PAIP2B, PBX2, PCDH8, PCDHGA11, PDCD6IP, PDCL, PDP1, PEX11A, PEX7, PGM2L1, PIAS4, PIP4P1, PKIA, PKM, PLA2G4E, PLEK, PLPP3, PLXDC2, PLXNB2, POU4F3, PPIA, PPIG, PPM1A, PPP1R14B, PPP2R2C, PRKG1, PRLR, PRPF19, PRRG4, PSMD14, PTAR1, PTPRN, RAB11A, RAB32, RABGGTA, RALY, RBBP5, RBFOX1, RBMS3, RCOR2, RDH12, RGS9, RIC8B, RIF1, RMI1, RNF217, RNF220, RNF32, ROBO2, RPL18, RPL5, RRAGD, RRAS2, RSRC2, RUNDC3B, SAMM50, SBF1, SC5D, SCAMP2, SDCBP, SENP8, SERPINB1, SETDB1, SGCD, SH3PXD2A, SHANK2, SIK1, SIN3B, SIX6, SKOR1, SLAIN2, SLC1A4, SLC23A1, SLC25A32, SLC38A4, SLC39A7, SLC4A4, SLC6A4, SLC8A2, SLCO1C1, SMG5, SNAI3, SNAP47, SNRK, SNX11, SOX11, SOX6, SPATA18, SPSB3, SPSB4, SRCAP, SSH2, ST3GAL3, ST6GALNAC3, STC2, STEAP4, STK10, STK17A, STK38, SUB1, SZRD1, TACO1, TAFA4, TARS1, TBCEL, TBX20, TCF25, TDO2, TDRKH, TEC, TFAP2B, TFB2M, THRB, TICRR, TLE1, TLE5, TMEFF1, TMEM167A, TMEM181, TMEM232, TMEM86A, TMEM98, TP53BP2, TRABD, TRIM39, TRPM5, TSC22D1, TSC22D2, UBAP2, UBXN7, UGT8, VAC14, VIP, VPS72, VWA5A, VWA8, VWC2L, WARS1, WASF3, WDR35, WDR83OS, WDR90, XKR7, XKR8, YBEY, ZBTB11, ZDHHC18, ZHX2, ZMAT4, ZNF180, ZNF569, ZNF703, ZP2, ZSWIM5, ZYX

Column: pone.0018826.s002.xls-all_tumors_filtered-Human_Gene
Genes (137): ABCD4, ABHD17C, ADA, ADAR, AGMO, AK5, ALG13, ANKK1, ASAH2, ATG9A, ATP2A2, B4GALT6, BCAR1, BRD2, BROX, CALCRL, CBFB, CBL, CENPP, CFB, CIRBP, CNTN1, COX7C, CPD, CPSF3, CRIM1, CRYGB, CYSLTR1, CYYR1, DEF6, DNAJA2, DPH2, EAF1, EFNB2, EIF3H, EXT1, FBXL4, FGF8, FREM2, FTH1, FYCO1, FZD8, GADD45B, GALNTL6, GARNL3, GATA2, GREM2, GRIA4, GSX2, GYG1, HEXIM1, IL1RAPL2, IRX3, ITGA8, KAT5, KCNH5, KCNQ3, KMT5C, LIN54, LNX1, LRATD1, LRRC59, MACROH2A2, MAFG, MAP2K5, MB, METTL14, METTL2A, MMP14, MRPS17, MSI2, NADSYN1, NCAM1, NCAM2, NCOA2, NEUROG1, OSBPL1A, P2RX7, PATL1, PBX1, PCDH10, PEX7, PLXDC2, PNKP, PNP, POU2F3, POU3F1, PPFIA2, PRDX5, PRKAR1B, PSMB3, PYGM, RAB1A, SCN1B, SETD3, SGCD, SH3BP4, SH3GLB1, SHCBP1, SHOX, SLC25A28, SLC25A40, SLC30A5, SLC6A19, SMARCB1, SNAP25, SNAPC3, SNRNP48, SOX4, SOX5, SPSB3, SRSF6, STAU2, STOM, SUMF2, SYNJ1, TBX20, TCF7L1, TET3, TGM2, TLK2, TMOD2, TRAF6, TRIP4, TRPS1, TSHR, TTC27, TTC38, TXN, TYW1, UNK, USP1, USP25, VPS37B, ZBTB24, ZNF703, ZNF808
